Paper: PMC11794480
Source: Rummagene, which extracts columns of genes from supplementary tables. Genes are given as human symbols even where the study used another organism, and not in the table's order.

Column: 41467_2025_56559_MOESM4_ESM.xlsx-fig_2b-Unnamed_2
Genes (5): BAG6, C6orf47, CLIC1, GPANK1, PRB3
